Paper: PMC7918691
Gene lists read by software from the paper's tables and supplementary files (Rummagene). Names were converted to human gene symbols, whatever the organism studied; row order is not kept.

Column: LSA-2020-00764_TableS5.xlsx-Sheet1-Supplemental_table_S5_-_protein-protein_interaction_analysis_of_common_DEGs_C9_vs_C9-GC_and_C9_vs_C9-KO_with_100_additional_known_interactors_enabled
Genes (216): ACOX2, ACTA1, ACTA2, ACTN1, ACTN4, ADAMTS1, ADAMTS12, ADAMTS15, ADAMTS3, AGPAT2, AGTRAP, ANAPC5, ATM, AURKA, AXL, BCL2L1, BIRC5, BLM, BMP1, BRAF, BUB1, BUB1B, CASP10, CASP7, CAV1, CCNA1, CCNA2, CCNB1, CCNB2, CCND1, CCND2, CCNE1, CDC20, CDC45, CDC6, CDCA2, CDCA8, CDH2, CDK2, CDK4, CDK6, CDKN1A, CDKN1B, CDKN2C, CDT1, CENPE, CENPI, CENPU, CFLAR, CKS1B, CKS2, CLSPN, CNN2, COL12A1, COL22A1, COL25A1, COL5A3, COL8A1, CREBBP, CSPG4, CXCL1, CXCL5, DBF4, DLGAP5, DOCK1, E2F1, E2F7, ECE1, EDN1, EDNRB, EED, EGR1, EME1, EP300, ERCC4, ESPL1, EVA1A, EZH2, F11R, FANCC, FANCE, FANCM, FBN2, FBXO5, FHL2, FLNA, FLT1, FN1, FZD6, FZD7, GAD1, GAD2, GAL, GATA2, GINS1, GINS2, GINS3, GINS4, H2AX, H2BC12, HAUS8, HSPG2, IFI35, ITGA11, ITGAV, ITGB5, JAG1, KDR, KIF1C, KIF23, KIF2C, KIF4A, KIF4B, LAMA4, LAMC1, LEF1, LPAR4, LPL, MAD2L1, MAP2K1, MCCC1, MCM2, MCM4, MCM5, MCM6, MCM7, MDM2, MFGE8, MLC1, MLH1, MMP2, MSH2, MSH3, MSH6, MUS81, MX1, MYBL2, MYO10, NDC80, NDUFA10, NDUFA2, NDUFA7, NDUFA9, NDUFB10, NDUFB11, NDUFB3, NDUFB4, NDUFB5, NDUFB7, NDUFB8, NDUFB9, NDUFC2, NDUFS3, NDUFS4, NDUFS6, NEDD1, NEK9, NFATC2, NUF2, NUP107, NUP133, NUP155, NUP37, NUP85, OASL, ORC2, ORC3, ORC5, ORC6, PBK, PHGDH, PLAGL1, PLAT, PLAUR, PLK1, PLK4, POLA2, POLH, PRDM1, PXN, RAB32, RACGAP1, RB1, RBX1, RMI2, RPA1, RPA3, RPL22L1, RUNX1, RUNX3, SACK1D, SEMA5B, SERPINE1, SGO2, SKP1, SKP2, SPARCL1, SPP1, SYNJ2, TFAP2A, TFAP2B, TGFB1I1, THBS1, TIMELESS, TIMP2, TIMP3, TIPIN, TLN1, TMEM63A, TNFRSF10A, TNFRSF10B, TNFRSF12A, TNFRSF1A, TP53, TRIM4, VCL

Column: LSA-2020-00764_TableS5.xlsx-Sheet1-Unnamed_1
Genes (224): ACTN1, ACTN4, ADAMTS12, ADAMTS15, ADAMTS3, AURKA, BIRC5, BLM, BRAF, BUB1, BUB1B, CASP7, CAT, CCNA1, CCNA2, CCNB1, CCNB2, CCND1, CCND2, CCNE1, CDC20, CDC45, CDC6, CDCA8, CDH4, CDK2, CDK4, CDK6, CDKN1A, CDKN1B, CDKN2C, CDT1, CENPE, CENPI, CENPU, CFLAR, CKS1B, CKS2, CLSPN, COL22A1, COL25A1, COL5A3, COL8A1, CREBBP, CXCL1, CXCL5, DBF4, DLGAP5, DSEL, E2F1, E2F7, EDN1, EDNRB, EED, EGR1, EME1, EP300, ERCC4, ESPL1, EVA1A, EZH2, FABP7, FANCC, FANCE, FANCM, FBXO5, FHL2, FLNB, FLT1, FN1, FZD7, GAD2, GAL, GINS1, GINS2, GINS3, GINS4, H2AX, H2BC12, HAUS8, HRK, HSPG2, IFI35, ITGAV, ITGB5, KDR, KIF1C, KIF23, KIF2C, KIF4A, KIF4B, LAMA4, LAMC1, LEF1, LPAR4, LPL, LUM, MAD2L1, MAP2K1, MCCC2, MCM2, MCM4, MCM5, MCM6, MCM7, MDM2, MFGE8, MLH1, MMP2, MSH2, MSH3, MSH6, MUS81, MX1, MYBL2, MYH9, MYO10, NDC80, NDUFA2, NDUFA7, NDUFA9, NDUFB10, NDUFB11, NDUFB3, NDUFB4, NDUFB5, NDUFB7, NDUFB8, NDUFB9, NDUFC2, NDUFS3, NDUFS4, NDUFS6, NDUFS7, NEDD1, NEK9, NFATC2, NHERF1, NNMT, NTN1, NUF2, NUP107, NUP133, NUP155, NUP37, NUP85, OASL, ORC2, ORC3, ORC5, ORC6, P3H2, PBK, PCSK5, PEX11A, PFN1, PHF19, PLAUR, PLK1, PLK4, POLA2, POLH, PSAT1, PXN, RAB34, RACGAP1, RB1, RBX1, RMI2, RPA1, RPA3, RPL39L, RUNX1, RUNX3, S1PR1, SEMA5B, SERPINE1, SGO2, SKP1, SKP2, SLC32A1, SPARCL1, SPC25, SPHK1, SPP1, TCF7L1, TEAD4, TEK, TFAP2A, TFAP2B, TGFBR2, TGIF1, TGIF2, THBS1, THSD4, TIMELESS, TIMP2, TIMP3, TIPIN, TLN1, TMEM63A, TNC, TNFRSF10A, TNFRSF10B, TNFRSF1A, TNFRSF1B, TNFSF10, TP53, TPX2, TRIM22, TRIM4, TRIM6, TRIP10, TRIP6, UBE2S, USP28, UTS2, VCL, VEGFB, VIM, WNT7B, WRN, ZC3HAV1, ZNF217

Column: LSA-2020-00764_TableS4.xlsx-Sheet1-Supplemental_table_S4_-_protein-protein_interaction_analysis_of_C9_vs_C9-KO_limited_to_downregulated_DEGs_with_100_additional_known_interactors_enabled
Genes (109): ATF3, BCL2L1, BID, CASP10, CASP3, CASP6, CASP7, CASP8, CAT, CBFB, CD47, CFLAR, CHRM2, COXFA4, CPLX1, EGR1, EMC10, EMC3, EMC7, EMC8, FADD, FAS, FASLG, FOS, FOSB, FOSL2, GAL, GALR1, GALR2, HOXA5, HOXB6, HTR2A, IFIT1, IFIT3, ISG15, JUN, JUNB, JUND, MAPK10, MAPK8, MCCC1, MCHR1, MT-ATP6, MT-CO3, MT-CYB, MT-ND1, MT-ND2, MT-ND3, MT-ND4, MT-ND4L, MT-ND5, MT-ND6, MX1, NDUFA1, NDUFA10, NDUFA11, NDUFA12, NDUFA13, NDUFA2, NDUFA3, NDUFA5, NDUFA6, NDUFA7, NDUFA8, NDUFA9, NDUFAB1, NDUFAF3, NDUFB1, NDUFB10, NDUFB11, NDUFB2, NDUFB3, NDUFB4, NDUFB5, NDUFB6, NDUFB7, NDUFB8, NDUFB9, NDUFC1, NDUFC2, NDUFS1, NDUFS2, NDUFS3, NDUFS4, NDUFS5, NDUFS6, NDUFS7, NDUFS8, NDUFV1, NDUFV2, NDUFV3, RIPK1, RNF182, SIRPA, SNAP23, SNAP25, STX1A, STX2, STX3, STX4, STXBP1, SYT1, TNFRSF10A, TNFRSF10B, TNFSF10, TRADD, UQCRC1, UQCRC2, UQCRFS1

Column: LSA-2020-00764_TableS4.xlsx-Sheet1-Unnamed_1
Genes (109): BID, CASP10, CASP3, CASP6, CASP7, CASP8, CFLAR, COXFA4, EMC3, EMC7, EMC8, EMC9, FADD, FAS, FASLG, FOS, FOSB, FOSL2, GAL, GALR1, GALR2, HOXB6, HOXC5, HRK, IFIT1, IFIT3, ISG15, JUN, JUNB, JUND, MAPK10, MAPK8, MAPK9, MCCC2, MCHR1, MT-CO3, MT-CYB, MT-ND1, MT-ND2, MT-ND3, MT-ND4, MT-ND4L, MT-ND5, MT-ND6, MX1, NDUFA1, NDUFA10, NDUFA11, NDUFA12, NDUFA13, NDUFA2, NDUFA3, NDUFA5, NDUFA6, NDUFA7, NDUFA8, NDUFA9, NDUFAB1, NDUFAF3, NDUFB1, NDUFB10, NDUFB11, NDUFB2, NDUFB3, NDUFB4, NDUFB5, NDUFB6, NDUFB7, NDUFB8, NDUFB9, NDUFC1, NDUFC2, NDUFS1, NDUFS2, NDUFS3, NDUFS4, NDUFS5, NDUFS6, NDUFS7, NDUFS8, NDUFV1, NDUFV2, NDUFV3, OASL, OXSM, RIPK1, RUNX1, SIRPA, SNAP23, SNAP25, SOD2, STX1A, STX2, STX3, STX4, STXBP1, SYT1, TNFRSF10A, TNFRSF10B, TNFSF10, TRADD, TRIM4, UQCRC1, UQCRC2, UQCRFS1, UQCRQ, UTS2, VAMP2, XIAP

Column: LSA-2020-00764_TableS3.xlsx-Sheet1-Supplemental_table_S3_-_protein-protein_interaction_analysis_of_C9_vs_C9-KO_DEGs_with_no_additonal_known_interactors_enabled
Genes (136): ACOX2, ACTA1, ACTA2, ACTN1, ACTN4, ADAMTS1, ADAMTS12, ADAMTS15, ADAMTS3, ADAMTSL1, AGPAT2, AGTRAP, ATF3, AXL, BLM, BMP1, CASP7, CAV1, CD44, CD47, CDC20, CDC45, CDCA2, CDCA8, CDH2, CDH4, CDK6, CDKN1A, CENPI, CENPU, CHGB, CHRM2, CLSPN, CNN2, COL12A1, COL22A1, COL25A1, COL5A3, COL8A1, CRYZ, CSPG4, CXCL1, CXCL5, DNMT3B, DOCK1, E2F1, E2F7, ECE1, EDN1, EDNRB, EFNB2, EGR1, EVA1A, EZH2, F11R, FBN2, FHL2, FLNA, FLT1, FN1, FOS, FOSB, FZD6, FZD7, GAD1, GAD2, GAL, GATA2, GCNT4, GINS3, GINS4, H2AX, H2BC12, HAUS8, HELZ2, HOXA5, HOXB6, HS3ST3A1, HSPG2, HTR2A, IFI35, IGFBP5, ITGA11, ITGAV, ITGB5, JAG1, KIF1C, KIF2C, KIF4A, KIF4B, LAMA4, LAMC1, LEF1, LMNA, LPAR4, LPL, LUM, MAP2K1, MCHR1, MFGE8, MLC1, MMP2, MYBL2, MYO10, NABP1, NEDD1, NEK9, NFATC2, NPPB, NUP37, PBK, PGAM2, PHGDH, PLAT, PLAUR, PLCB3, PLK1, RAB32, RNF182, RPL22L1, RUNX1, RUNX3, SEMA5B, SERPINE1, SNAP25, SPARCL1, SPP1, SYNJ2, TFAP2A, TFAP2B, TGFB3, THBS1, TLN1, TMEM63A, TNFRSF12A, TNFRSF1A

Column: LSA-2020-00764_TableS3.xlsx-Sheet1-Unnamed_1
Genes (142): ACTN1, ACTN4, ADAMTS12, ADAMTS15, ADAMTS3, ADAMTSL1, CAT, CD47, CDC45, CDCA8, CDH4, CDH6, CDKN1A, CENPI, CENPU, CHGB, CKS2, CLSPN, COL22A1, COL25A1, COL5A3, COL8A1, CXCL1, CXCL5, DSEL, E2F1, E2F7, E2F8, EDN1, EDNRB, EME1, EVA1A, EZH2, FLNB, FLT1, FN1, FOS, FOSB, FZD7, GAD2, GAL, GATA2, GINS3, GINS4, H2AX, H2BC12, HELZ2, HOXB6, HOXC5, HS3ST3A1, HSPG2, HTR2A, IFI35, IGFBP5, ITGAV, ITGB5, KDR, KIF2C, KIF4A, KIF4B, LAMA4, LAMC1, LEF1, LMNA, LPAR4, LPL, LUM, MAP2K1, MCHR1, MCM6, MFGE8, MMP2, MX1, MYO10, NEDD1, NFATC2, NHERF1, NNMT, NPR3, NTN1, NTN4, NUP37, P3H2, PBK, PCSK5, PEX11A, PFN1, PHF19, PHGDH, PLAUR, PLCB3, PLK1, PLK4, POLH, POU2F2, PSAT1, QPCT, RAB34, RACGAP1, RNF182, RPL39L, RUNX1, RUNX3, S1PR1, SEMA5B, SERPINE1, SGO2, SNAP25, SPARCL1, SPHK1, SPP1, SYNJ2, TCF7L1, TEAD4, TEK, TFAP2A, TFAP2B, TGFB3, TGFBR2, TGIF1, TGIF2, THBS1, THSD4, TIMELESS, TIMP3, TLN1, TMEM63A, TNC, TNFRSF1A, TNFRSF1B, TRIM22, TRIM4, TRIM6, TRIP10, TRIP6, USP28, UST, UTS2, VIM, WNT7B, ZC3HAV1, ZNF217

Column: LSA-2020-00764_TableS2.xlsx-Sheet1-Supplemental_table_S2_-_protein-protein_interaction_analysis_of_C9_vs_C9-GC_limited_to_downregulated_DEGs_with_100_additional_known_interactors_enabled
Genes (155): ADRA1D, ANAPC1, ANAPC2, ANAPC5, AOC2, AR, AURKA, AURKB, AZIN2, BCAN, BCL2L1, BCL2L11, BID, BUB1, BUB1B, BUB3, CACNA1D, CAMK2A, CASP8, CAT, CCNA2, CCNB1, CCNB2, CD40, CD40LG, CD47, CD93, CDC16, CDC20, CENPE, CNTN5, COXFA4, CRH, CRHR1, CRHR2, DDX4, EFNB2, EHHADH, EPHA4, EPHA5, EPHB1, ESPL1, ESRRA, FBXO5, FOXO4, GABRA1, GABRA3, GABRB2, GNAI1, GRIK2, GRIK3, H2AC20, H2AC25, H2AC6, H2BC15, H2BC21, H2BC5, HGF, IRAK2, KCND3, KIZ, KNL1, LDB2, MAD2L1, MCC, MCCC1, MECOM, MED1, MED10, MED11, MED12, MED13L, MED14, MED15, MED16, MED17, MED18, MED19, MED20, MED21, MED25, MED26, MED27, MED28, MED29, MED30, MED31, MED4, MED8, MED9, MEF2C, MEF2D, MET, MT-CYB, MT-ND1, MT-ND5, MTNR1A, MYBPC1, NCOA2, NDC80, NDUFA10, NDUFA11, NDUFA12, NDUFA2, NDUFA7, NDUFA8, NDUFA9, NDUFAF3, NDUFB1, NDUFB10, NDUFB11, NDUFB3, NDUFB4, NDUFB5, NDUFB6, NDUFB7, NDUFB8, NDUFB9, NDUFC2, NDUFS1, NDUFS2, NDUFS3, NDUFS4, NDUFS5, NDUFS6, NDUFS7, NDUFS8, NDUFV1, NDUFV2, NEGR1, NEK9, NOS1, NPAS2, NUF2, P2RY1, PLCB1, PLK1, PLXNC1, PPARG, PPARGC1A, PRICKLE1, PRND, PSMD8, PTPN3, SEMA5A, SESN3, SH3GL2, SKP2, SNX18, SST, TLE2, TNNC1, TNNI3, TRIM4, UBE2C

Column: LSA-2020-00764_TableS2.xlsx-Sheet1-Unnamed_1
Genes (160): ANAPC2, ANAPC5, AURKA, AURKB, BCL2L11, BID, BIK, BUB1, BUB1B, BUB3, CASP8, CCNA2, CCNB1, CCNB2, CD40LG, CD93, CDC16, CDC20, CENPE, COXFA4, CRHR1, CRHR2, DSEL, EHHADH, EPHA4, EPHA5, EPHB1, EPHB4, ESPL1, FBXO5, GABRA3, GABRB2, GABRG2, GIPR, GNAI1, GRIK3, GRIK4, H2AC20, H2AC25, H2AC6, H2BC15, H2BC21, H2BC26, H2BC5, HOXA1, HRK, IL7, KCNIP4, KIF25, KNL1, LMO1, MAD2L1, MCCC1, MCCC2, MED1, MED10, MED11, MED12, MED13L, MED14, MED15, MED16, MED17, MED18, MED19, MED20, MED21, MED25, MED26, MED27, MED28, MED29, MED30, MED31, MED4, MED8, MED9, MEF2C, MEF2D, MET, MT-ND1, MT-ND5, MTNR1A, MYD88, NCOA2, NDC80, NDUFA10, NDUFA11, NDUFA12, NDUFA2, NDUFA7, NDUFA8, NDUFA9, NDUFAF3, NDUFB1, NDUFB10, NDUFB11, NDUFB3, NDUFB4, NDUFB5, NDUFB6, NDUFB7, NDUFB8, NDUFB9, NDUFC2, NDUFS1, NDUFS2, NDUFS3, NDUFS4, NDUFS5, NDUFS6, NDUFS7, NDUFS8, NDUFV1, NDUFV2, NDUFV3, NEGR1, NEK9, NOS1, NPAS2, NUF2, P2RY1, PEX11A, PLCB1, PLK1, PPARG, PPARGC1A, PRND, PROK1, PSMD8, RAPGEF4, RASGRF1, RGS14, RORA, RTN4RL1, SEMA3F, SEMA5A, SEMA6D, SH3GL2, SIRPA, SKP2, SMOX, SNX18, SPON1, SST, SSTR2, SYT11, TDRD1, TICAM1, TLE4, TNNC1, TNNI3, TP53, TPD52L1, TRIM4, TRIP13, TTN, UBE2C, UBE2S, ZNF467

Column: LSA-2020-00764_TableS1.xlsx-Sheet1-Supplemental_table_S1_-_protein-protein_interaction_analysis_of_C9_vs_C9-GC_DEGs_with_no_additonal_known_interactors_enabled
Genes (492): ACTA1, ACTA2, ACTC1, ACTG2, ACTL6A, ACTN1, ACTN4, ADAM12, ADCY8, ADRA1D, AHNAK, AIFM2, AJUBA, ALDOA, ALYREF, ANGPT1, ANXA2, APLNR, AR, ARHGAP11A, ARHGAP11B, ARHGAP29, ARHGAP31, ARHGAP36, ARHGEF26, ASCL1, ASF1B, ATF3, AURKA, AURKB, B2M, BARD1, BAX, BCAN, BCL2L11, BHLHE40, BHLHE41, BIRC3, BIRC5, BLM, BMP1, BMP4, BMP5, BMPR1B, BORA, BRCA1, BRCA2, BRIP1, BUB1, BUB1B, BUB3, CALD1, CALR, CALU, CASP6, CASP7, CAV1, CAV2, CCL2, CCNA2, CCNB1, CCNB2, CCND1, CD40, CD8B, CD9, CD93, CDC20, CDC25C, CDC45, CDC6, CDCA5, CDCA8, CDK1, CDK2, CDK4, CDK6, CDKN1A, CDKN2B, CDKN2C, CDKN3, CDT1, CENPA, CENPE, CENPF, CENPH, CENPI, CENPK, CENPM, CENPN, CENPO, CENPU, CEP152, CEP55, CFLAR, CHAF1A, CHEK1, CHEK2, CHRD, CHTF18, CKS1B, CKS2, CLSPN, CNN2, COL16A1, COL18A1, COL1A1, COL1A2, COL3A1, COL4A1, COL4A2, COL4A5, COL4A6, COL5A1, COL5A3, CXCL12, CXCR4, DAB2, DBF4, DCC, DES, DLGAP5, DLK1, DMC1, DNA2, DNAJC3, DOCK1, DSCC1, DTL, E2F1, E2F2, EBNA1BP2, ECE1, ECT2, EDN1, EDNRB, EFNA5, EGF, EGR1, ENO1, ENPP2, EPHA2, EPHA3, EPHA5, EPHB1, EPHB4, ERBB2, ERBB3, ERBB4, ERCC6L, ESCO2, ESPL1, ETS1, EXO1, EZH2, EZR, FANCA, FANCB, FANCD2, FANCI, FAS, FBL, FBLN1, FBN1, FBN2, FBXO5, FEN1, FGF18, FGFR2, FGFR3, FHL2, FLNA, FLT1, FN1, FOSL1, FOXM1, FOXO1, FOXO4, FSTL1, FZD1, FZD10, FZD2, FZD6, FZD7, FZD8, GADD45A, GADD45B, GATA2, GDF5, GINS1, GINS2, GINS3, GINS4, GLI1, GLI2, GLI3, GMNN, GNAI1, GPC3, GPC4, GPX8, GSN, GTSE1, HCRTR2, HEATR1, HES1, HES5, HJURP, HLA-B, HLA-C, HMGA2, HNRNPF, HNRNPM, HSP90B1, HSPA5, HSPB1, HSPG2, ID1, IDE, IGF2, IGF2R, IGFBP3, IL11, IL13RA1, IL4R, IL6ST, INCENP, INPP5D, IPO4, IQGAP1, IRF9, ITGA1, ITGA2, ITGA4, ITGA5, ITGA6, ITGAV, ITGB5, ITGB8, ITK, ITPR2, JAG1, JUNB, KDR, KIF11, KIF14, KIF15, KIF18A, KIF1C, KIF20A, KIF22, KIF23, KIF2C, KIF4A, KIF4B, KIT, KITLG, KLHL21, KNL1, KRT18, LAMA1, LAMA2, LAMB1, LAMB2, LAMC1, LAMC2, LDHA, LDLR, LDLRAP1, LEF1, LFNG, LGALS3, LIF, LIFR, LIMS1, LMNB1, LPAR1, LPL, LRIG1, LSM4, LTBP1, LTBP4, LUM, MAD2L1, MALT1, MAP2K1, MCM2, MCM3, MCM4, MCM5, MCM6, MCM7, MDK, ME1, MECOM, MEF2C, MEF2D, MET, MIS18A, MLC1, MMP10, MMP14, MMP2, MND1, MSN, MTNR1A, MVP, MYBL2, MYBPC1, MYH10, MYH11, MYH9, MYL12A, MYL9, MYLK, MYO10, MYO9B, NCAPD2, NCAPG, NCAPG2, NCAPH, NCOA2, NDC80, NEDD4, NEK2, NEK6, NEK9, NET1, NFATC2, NFKB1, NFKB2, NOC3L, NOL6, NOTCH1, NOTCH2, NOTCH3, NPAS2, NPY1R, NR3C1, NTN1, NTRK2, NUF2, NUP107, NUP37, OIP5, OPRD1, OPRK1, OPRM1, ORC1, ORC6, P4HB, PACSIN3, PBK, PC, PCSK9, PDGFB, PDGFC, PDGFRB, PDIA4, PDIA6, PKM, PLAT, PLAU, PLAUR, PLCB1, PLK1, PLK2, PLK4, PMAIP1, POLA1, POLA2, POLD1, POLE2, POLH, PPARD, PPARGC1A, PPIB, PRC1, PRDX1, PRKCQ, PRKDC, PSMC3IP, PTBP1, PTCH1, PTPN13, PTPN14, PTPN21, PUM3, RACGAP1, RAD18, RAD51, RAD51AP1, RASGRF1, RAVER1, RBL1, RCN1, RFC3, RFC4, RFC5, RFWD3, RHOBTB1, RHOG, RHOJ, RMI2, RORA, RPA1, RPA3, RPL22L1, RPL35, RPL39L, RPS27L, RPS7, RRAS, RRM2, RRP12, RRP9, RUNX1, RUNX2, RUNX3, RUVBL1, RXFP3, S1PR1, S1PR3, SDC2, SDC4, SERPINE1, SFRP1, SFRP2, SFRP4, SGO1, SGO2, SHANK1, SKP2, SMAD3, SMC2, SMC4, SNAI2, SNAP23, SOCS3, SPARC, SPC24, SPC25, SPP1, SST, STAT1, STK3, STK4, SYNJ2, TACC3, TCF12, TCF7L1, TEAD2, TEAD3, TEAD4, TGFB1, TGFB1I1, TGFB2, TGFBR2, THBS1, TIMELESS, TIMP1, TIMP3, TK1, TLE1, TLE2, TLN1, TLN2, TNC, TNFRSF10B, TNFRSF1A, TNNI3, TOP2A, TP53, TPM1, TPM2, TPM3, TPM4, TPX2, TRIM5, TRIM6, TRIP10, TTK, TTN, TYMS, VAMP3, VCL, WLS, WNT5A, WNT7A, WWTR1, YAP1, YES1

Column: LSA-2020-00764_TableS1.xlsx-Sheet1-Unnamed_1
Genes (484): ACTG2, ACTN1, ACTN4, ADM, ALDOA, ANXA2, APLNR, AURKA, AURKB, B2M, BCL2L11, BHLHE40, BHLHE41, BIRC5, BLM, BMP5, BMPR1B, BORA, BRCA1, BRCA2, BRIP1, BUB1, BUB1B, BUB3, CALD1, CALR, CALU, CASP6, CASP7, CAV2, CCDC8, CCNA2, CCNB1, CCNB2, CCND1, CD40, CD8B, CDC20, CDC25C, CDC45, CDC6, CDCA5, CDCA8, CDK1, CDK2, CDK4, CDK6, CDKN1A, CDKN2B, CDKN2C, CDKN3, CDT1, CENPA, CENPE, CENPF, CENPH, CENPI, CENPK, CENPM, CENPN, CENPO, CENPU, CEP152, CEP55, CFLAR, CHAF1A, CHEK1, CHEK2, CHRD, CHTF18, CKS1B, CKS2, CLSPN, CNN1, CNN2, COL18A1, COL1A1, COL1A2, COL3A1, COL4A1, COL4A2, COL4A5, COL4A6, COL5A1, COL5A3, CXCL12, CXCR4, DBF4, DES, DLGAP5, DMC1, DNA2, DNAJC3, DOCK1, DSCC1, DTL, E2F1, E2F2, ECT2, EDN1, EDNRB, EGF, ENO1, EPHA2, EPHA3, EPHA5, EPHB1, EPHB4, ERBB2, ERBB3, ERBB4, ERBIN, ERCC6L, ESCO2, ESPL1, ETS1, EXO1, EZH2, EZR, FANCA, FANCB, FANCD2, FANCI, FAS, FBL, FBLN2, FBN1, FBN2, FBXO5, FCGRT, FEN1, FGFR2, FGFR3, FLT1, FN1, FOXM1, FOXO1, FOXO4, FSTL1, FZD2, FZD6, FZD7, FZD8, GADD45A, GADD45B, GADD45G, GAR1, GDF5, GINS1, GINS2, GINS3, GINS4, GLI1, GLI2, GLI3, GMNN, GNAI1, GPC3, GPC4, GSN, GTSE1, HAT1, HCRTR2, HEATR1, HES1, HJURP, HLA-B, HLA-C, HNRNPF, HNRNPM, HSP90B1, HSPA5, HSPB1, HSPG2, ID1, IGF2, IGF2R, IGFBP2, IGFBP3, IGFBP6, IL4R, IL6ST, INCENP, INPP5D, IQGAP1, IRF9, ITGA1, ITGA2, ITGA4, ITGA5, ITGA6, ITGAV, ITGB5, ITGB8, ITPR2, JUNB, KDR, KIF11, KIF14, KIF15, KIF18A, KIF1C, KIF20A, KIF22, KIF23, KIF2C, KIF4A, KIF4B, KIT, KITLG, KLHL21, KNL1, KRT18, KRT8, LAMA1, LAMA2, LAMB1, LAMB2, LAMC1, LAMC2, LDHA, LDLR, LDLRAP1, LEF1, LIF, LIFR, LIMS1, LMNB1, LPAR1, LRIG1, LSM4, LTBP1, LUM, MAD2L1, MAP2K1, MATK, MCM2, MCM3, MCM4, MCM5, MCM6, MCM7, MDK, ME1, MECOM, MEF2C, MEF2D, MET, MIS18A, MLC1, MMP10, MMP14, MMP2, MND1, MSN, MTNR1A, MYBL2, MYBPC1, MYH10, MYH11, MYH9, MYL12A, MYL9, MYLK, MYO10, MYO9B, NCAPD2, NCAPG, NCAPG2, NCAPH, NCOA2, NDC80, NEDD4, NEK2, NEK9, NFATC2, NFKB1, NFKB2, NHERF1, NID1, NOC3L, NOG, NOL6, NOTCH1, NOTCH2, NOTCH3, NPAS2, NPY1R, NR3C1, NTN1, NUF2, NUP107, NUP37, OIP5, OPRD1, OPRK1, OPRM1, ORC1, ORC6, OSMR, P4HB, PACSIN3, PARP4, PARVA, PBK, PC, PCSK9, PDGFB, PDGFC, PDGFRB, PDIA4, PDIA6, PFN1, PHF19, PKM, PLAT, PLAU, PLAUR, PLCB1, PLK1, PLK2, PLK4, PMAIP1, POFUT1, POLA1, POLA2, POLD1, POLE2, POLH, PPARGC1A, PPIB, PRC1, PRDX1, PRKCQ, PRKDC, PRNP, PSMC3IP, PTBP1, PTCH1, PTGFRN, PTPN13, PUM3, RACGAP1, RAD18, RAD51, RAD51AP1, RAD54L, RASGRF1, RBL1, RCN1, RELB, RFC3, RFC4, RFC5, RGS16, RGS19, RGS20, RGS4, RHOBTB1, RHOG, RHOJ, RMI2, RORA, RPA1, RPA3, RPL35, RPL39L, RPS27L, RPS7, RRAS, RRM2, RRP12, RRP9, RRS1, RUNX1, RUNX2, RUNX3, RUVBL1, RXFP3, RXRG, S100A10, S100A4, S100B, S1PR1, S1PR3, SDC2, SDC4, SERPINE1, SERPINH1, SFRP1, SFRP2, SGK1, SGO1, SGO2, SHC4, SIVA1, SKP2, SMAD3, SMC2, SMC4, SMO, SNAI2, SNAP23, SNRPA, SOCS3, SOX9, SPARC, SPC24, SPC25, SPP1, SREBF1, SRGAP3, SRXN1, SST, SSTR2, STAT1, STK4, SYNJ2, TACC3, TCF12, TCF3, TCF7L1, TEAD2, TEAD3, TEAD4, TEK, TGFB1, TGFB2, TGFBR2, TGFBR3, TGIF1, TGIF2, THBS1, TIMELESS, TIMP1, TIMP3, TK1, TLE1, TLE2, TLE4, TLL1, TLL2, TLN1, TNC, TNFRSF10B, TNFRSF1A, TNFRSF1B, TNNI3, TOP2A, TP53, TP53I3, TPM1, TPM2, TPM3, TPM4, TPX2, TRIM5, TRIM6, TRIP10, TRIP6, TTK, TTN, TYMS, UBE2C, UNC5B, USP1, UTP20, VAMP3, VCAM1, VCAN, VCL, VIM, WDHD1, WEE1, WNT5A, WNT7A, WNT7B, WWTR1, XRCC3, YAP1, YES1, ZAP70, ZFPM2, ZWINT
